Gene lists read by software from the paper's tables and supplementary files (Rummagene). Names were converted to human gene symbols, whatever the organism studied; row order is not kept.

Genes (5): BIRC5 BNIP3 DAPK1 GADD45A TNFRSF9
Column: or-42-02-0467.nxml--Unnamed_0
Caption: the fold-increase in MM-231 cells was 33.42 and that in MM-468 cells was 9.22 (**Table I**)  mRNA gene expression changes in MM-231 and MM-468 TNBC cellsTarget geneTNFGADD45ABNIP3BIRC5TP73

Genes (5): BIRC5 BNIP3 GADD45A TNF TP73
Column: or-42-02-0467.nxml--Unnamed_3
Caption: the fold-increase in MM-231 cells was 33.42 and that in MM-468 cells was 9.22 (**Table I**)  mRNA gene expression changes in MM-231 and MM-468 TNBC cellsTarget geneTNFGADD45ABNIP3BIRC5TP73

Paper: PMC6610046
